Gene lists read by software from the paper's tables and supplementary files (Rummagene). Names were converted to human gene symbols, whatever the organism studied; row order is not kept.

Genes (140): ACTN2, AGL, AMMECR1, ANKRD12, ANKRD33B, APOA4, ARC, ARHGEF3, ARID4B, ARRDC3, ATF3, ATF7IP, BAZ1A, CABP5, CCL20, CD68, CD83, CEACAM5, CEP162, CEP85L, CHGA, COPS2, CREB5, CREBRF, CSF1, CSPP1, CXCL16, CXCL2, CYLD, DDHD1, DDRGK1, DDX3X, DGAT2, DHX36, DIAPH3, DMXL1, DUSP8, EEA1, EGR1, EPC1, ETS1, F10, FERMT2, FKBP11, FOS, FOSB, FRMD1, FRS2, FTH1, GAS7, GPBP1, GPX2, GTF3C4, H2BC8, HAS2, HDAC9, HIF1A, HIVEP1, HIVEP2, HSPA4L, HSPA6, HSPH1, IFI27, IFI6, IKZF3, IL2RG, INTS6, IPO5, ITGAM, JUN, KAT6A, KIF5B, KITLG, KMT2E, KPNA3, LACC1, MAP4K3, MARCHF7, MAST1, MMRN2, NABP1, NEDD4, NFKB2, NFKBIA, NID1, NR1D1, NR1D2, NR4A1, NR4A3, NUP153, OS9, PDIA4, PER1, PER2, PER3, PIK3C2A, PLA2G4C, PSTPIP2, PTGS2, RBP2, REL, RELB, SALL3, SAMD4A, SERPINE1, SETX, SIRT1, SKIL, SLC38A2, SNAPC1, SRSF4, STAG1, SUCO, SYNJ1, TAF2, TBL1XR1, TCEAL7, TFF1, TGFB2, THBS1, TMEM144, TMPRSS2, TNFAIP3, TNKS2, TRAPPC8, TRIM23, TRPM7, TTLL8, USP37, VGLL3, VLDLR, WDHD1, XPO1, ZBTB10, ZBTB2, ZBTB21, ZFYVE16, ZNF292, ZNF555, ZNF644
Column: mmc5.xlsx-S5_DEG_Colon-Unnamed_1

Paper: PMC11215962
